Paper: PMC9581694
Gene lists read by software from the paper's tables and supplementary files (Rummagene). Names were converted to human gene symbols, whatever the organism studied; row order is not kept.

Column: OMCL2022-9110449.nxml--Gene
Caption: 2(a) and 2(b)). Additionally, 195 DEGs were upregulated and 220 DEGs were downregulated (Figures **3**)  Top 10 differentially expressed genesATP5JFAM60AAC009695.1AC003035.1Y_RNARNU5D-1COL22A1IBSPANO5PPP1R14CRPS3AVCANUTRNIGHV3-15CXCL14ITLN1IGHV3-9IGKV1D-16IGHV3-7APOD
Genes (12): PPP1R14C RPS3A SINHCAF UTRN ATP5PF COL22A1 APOD CXCL14 ANO5 IBSP ITLN1 VCAN
